Paper: PMC6402716
Gene lists read by software from the paper's tables and supplementary files (Rummagene). Names were converted to human gene symbols, whatever the organism studied; row order is not kept.

Column: oncotarget-10-1360-s004.xlsx-MSigDb-H; oncotarget-10-1360-s003.xlsx-MSigDb-H
Caption: in agreement with the transcriptomic profiles of BCNS fibroblasts post rapamycin treatment (Figure 3B, **Supplementary Files 3**)
Genes (6): C2, C3, C4A, C5, C6, C7

Column: oncotarget-10-1360-s002.xlsx-BCNS_Keratinocytes_vs_WT_Ker-Gene_Symbol
Caption: ANOVA design and the comprehensive gene lists used for baseline comparison are provided in **Supplementary File 1**
Genes (168): ABCB9, ABCD1, ABO, ACAN, ACOT11, ACRBP, ACTL9, ACTR2, ACTRT2, ADORA3, ADRA1D, AKNA, ALPP, AMN, AP5S1, BANK1, BCAN, BCL3, BICD1, BMPR1B, BTNL8, BUB3, C20orf203, CACNA1A, CALML4, CAMK2B, CASP2, CATSPERG, CBX2, CCNY, CD74, CD79B, CHMP4B, CLEC10A, CLEC18A, CMTM3, COMMD10, CRACDL, CREB3L3, CROCC, CTNNA3, DCST1, DCST2, DDX6, DGLUCY, DLEC1, DNAI2, DYNLT2, EFCAB14, EPPK1, FAM107A, FAM43B, FAM53A, FAM78A, FBLN1, FCAR, FCER2, FERD3L, FGF5, FRS3, FYB1, FZD8, GARIN4, GGN, GNG8, GPR173, GPRIN1, GRIN2D, GSX1, HEXA, HMGCLL1, HOXC12, IGFBP5, IL12RB1, INSL3, IQCN, ITGB1BP1, JAKMIP3, JPH3, KCNMA1, KIF1A, KLHL11, KLK4, LAMA4, LDB3, LIMK1, LLGL1, LRRC8C, MEDAG, MELTF, MEPE, MROH2A, MRTFA, MUSK, MYOZ3, NANOS3, NCAM1, NCR2, NDUFAF8, NKX1-1, NLRP9, NRXN2, OLFM1, OR2H2, P2RX6, PAGE1, PAX8, PDE11A, PHKG1, PITX3, PKLR, PLIN4, PPP1R2C, PRB1, PRB3, PRM1, PRR14, RAP1A, RARA, RARRES2, RASL10A, RBMS3, RBP4, RET, RGS14, RIBC2, RNF145, RPL27A, SEC16B, SFT2D3, SHMT1, SIM2, SLC15A4, SLC16A3, SLC19A1, SLC22A11, SLC30A1, SLC35E2B, SMARCB1, SNTB2, SOD3, SOX21, SPATA25, SPEM1, SPON1, SRSF8, ST3GAL3, SYN1, TMED5, TMEM131, TNK2, TTC39A, TTLL10, TTN, UBE2G2, UCN3, ULBP3, VASH1, VSX1, VWA1, VWA3A, WIZ, ZBP1, ZBTB7A, ZMYND10, ZNF141, ZNF497, ZNF709

Column: oncotarget-10-1360-s002.xlsx-BCNS_Keratinocytes_vs_WT_Ker-Gene_Symbol_1
Caption: ANOVA design and the comprehensive gene lists used for baseline comparison are provided in **Supplementary File 1**
Genes (196): AASS, ABHD6, ACVR2A, ACYP2, ADK, AFF4, ANKRD13C, ANO6, ARGLU1, ARID1B, ARID2, ARNT, ARRDC3, ASPM, ATP6V0A2, ATP7B, BCL11A, BCL6, BKGD, BLOC1S5, BRAP, BTN3A3, C1RL, C22orf39, CAPNS2, CCDC50, CCDC69, CCDC88C, CCNG2, CCNJ, CCPG1, CD44, CD99L2, CDC23, CDKN1B, CDKN2AIP, CEP97, CLK4, CNOT3, CNTLN, COX7B, CPEB4, CREBRF, CROT, CTSH, CUX1, CWH43, CYLD, DCAF8, DCT, DENND1B, DENND5B, DIS3, DNAJC27, DRC8, DSTYK, DTWD1, ECPAS, EHF, EP300, FAM117B, FBXL20, FBXO45, FBXO8, FIGN, FLVCR2, FOXN3, FOXP2, FRMD4A, FUBP1, FZD7, GBP6, GDAP2, GGNBP2, GLMP, GPBP1L1, GPR155, GPR161, GRAMD1C, GSTA4, GSTT1, HOOK1, IDH2, IRF2, JMY, KAT6B, KCMF1, KDM5C, KIAA0232, KLF9, KLHL24, KPNA5, LARP1B, LCORL, LENG8, LIAT1, LRIG2, LRP10, LRRIQ3, LTN1, LY75, MAML3, MAP3K14, MBNL1, MDH1, MED13L, METTL2B, MPP7, MRAS, MSANTD2, MTF2, MTMR6, MXRA7, MYLIP, NAMPT, NAV2, NBPF3, NCOA1, NHLH2, NNMT, OTUB2, PAPOLG, PARD3B, PCM1, PCMTD1, PDIK1L, PELI1, PEX2, PGAP1, PHLDB2, PIK3C3, PLAA, PLAC8, PLAGL1, PLEKHG1, PLEKHM3, PML, PPID, PPP4R2, PRKCA, PSMC2, PTBP2, PTCH1, PTPN13, RAB11FIP4, RALGAPA2, RAPGEF4, RBMS2, RCBTB2, ROR1, RPS6KA5, SCAI, SECISBP2L, SECTM1, SEPSECS, SIPA1L1, SLAIN2, SLC28A3, SLC35G2, SLC9A8, SMG7, SORD, SOX7, SP8, SPATA18, SPIDR, SPSB1, SRD5A1, SRRM2, STEAP4, STXBP3, SYNJ1, SYTL2, TASOR2, TBC1D8B, TGIF1, THAP9, TNFAIP2, TP63, TRAPPC13, TTC28, UBE2W, UBR4, VPS13A, VPS41, WBP2, YIPF4, ZBTB1, ZFAND6, ZFHX3, ZNF341, ZNF440, ZNF704, ZNF721, ZNF75D, ZNF770

Column: oncotarget-10-1360-s002.xlsx-BCNS_Fibroblasts_vs_WT_Fib-Gene_Symbol
Caption: ANOVA design and the comprehensive gene lists used for baseline comparison are provided in **Supplementary File 1**
Genes (280): AAGAB, ABAT, ACOT13, ACOX1, ADAMTS5, ADI1, AKAP12, AKR1C3, ALKBH7, ANKRD6, ANO3, AP2B1, APOBEC3G, APOL3, APOL6, ARHGAP42, ARNT, ARSD, AS3MT, ASAP3, ATF7, ATG10, ATP6V0E1, B3GNT8, BAX, BBS12, BBS9, BCHE, BEX1, BPNT1, BRK1, C11orf71, C1orf53, C2orf76, CARD6, CARHSP1, CASP8, CBLB, CCBE1, CCDC32, CCDC85A, CDC50B, CDKN1C, CERS6, CFAP300, CFAP46, CGRRF1, CHD6, CHEK2, CHPT1, CLDN23, CNNM2, CNPY3, CPM, CREBRF, CRIPT, CTTNBP2NL, CUL5, CYB5A, CYGB, DCAF4, DCTN3, DDAH2, DDX60, DMKN, DPCD, DPM3, DPP7, DTD2, DTNA, DYNC1I1, EIF4E3, EMCN, ENSA, EPHA4, EPM2AIP1, EVA1C, F8, FAM110B, FANCF, FGF13, FHL1, FLCN, FOXO1, FRS2, GALT, GCH1, GHR, GIMAP2, GLI3, GLRX, GMFG, GPALPP1, GPAT2, GPR85, GRK4, H3C10, HDX, HERC6, HEXIM2, HFE, HMOX1, HNMT, HOXC9, HSD17B11, HSPB2, HSPBAP1, HTATIP2, HYKK, ICAM1, ID4, IFIT2, IFIT3, IFT22, IFT56, IGSF3, INO80C, INPP5F, ITPRID2, JUN, KBTBD7, KCNK1, KLHL24, LDAF1, LIN7A, LIPT1, LITAF, LRMDA, LY96, LYPLAL1, LYRM1, LZTFL1, MAFB, MAGT1, MAP3K8, MAP7D2, MARCKS, MARVELD2, MAVS, MDP1, MED28, METRN, METTL22, MFAP3L, MID1, MLF1, MLLT3, MMUT, MOCS1, MPC1, MPC2, MPI, MR1, MRPL11, MTHFD2L, MTURN, MTUS2, NFIL3, NINJ2, NTPCR, ORAI3, ORC4, OSCP1, OSER1, PCDHB2, PDE4DIP, PDS5B, PEX11A, PEX39, PHYH, PIGV, PLA2G4A, PLA2G4C, PLAC8, PNPLA4, POLE4, POLR2L, PPP2R2B, PRMT1, PSMB9, PTGER3, PTGES, PTGR1, PYCARD, RAB27B, RAB29, RAB5C, RAB7B, RASGRP2, RBBP6, RBKS, RBM3, RDH11, RGL1, RGS2, RILPL2, RIPOR2, RMND5A, RPP25L, RPP30, RPS27L, RPUSD4, RTP4, S1PR1, SEMA6A, SEMA6D, SENP8, SEPSECS, SERP2, SERPINB1, SESN1, SFRP2, SH2D4A, SHFL, SHMT1, SLC24A1, SLC25A51, SLC30A1, SLC35D2, SLC47A1, SMARCE1, SMIM43, SOX4, SPESP1, SRR, ST3GAL4, STAC, STYK1, SURF1, SVBP, SWT1, SYNJ2BP, SYT11, TAFA2, TBC1D7, TCTA, THBD, THRB, TIAM1, TIGD2, TLR3, TMEM107, TMEM135, TMEM140, TMEM184C, TMSB15B, TNFAIP3, TNFSF13B, TP53RK, TPGS2, TPST1, TRAF3IP2, TRAM1L1, TRIB1, TRIM32, TRIM69, UBE2B, UBE2L6, UQCC2, VAMP5, VPS53, VWA5A, XRN1, YPEL2, ZBED8L, ZFP1, ZFP36, ZNF148, ZNF174, ZNF2, ZNF304, ZNF415, ZNF420, ZNF57, ZNF614, ZNF615, ZNF630, ZNF709, ZNF846, ZNF879

Column: oncotarget-10-1360-s002.xlsx-BCNS_Fibroblasts_vs_WT_Fib-Gene_Symbol_1
Caption: ANOVA design and the comprehensive gene lists used for baseline comparison are provided in **Supplementary File 1**
Genes (319): ABTB3, ACLY, ADAM9, ADAMTS6, ADCY1, ADD2, ADGRG6, ADRA1D, AGPAT3, AKAP10, ANKRD36B, AP3D1, ARF6, ARHGAP1, ARHGAP22, ARHGEF10, ASXL2, ATL2, ATP1B1, ATP9B, BAALC, BCAT1, BCL9L, BICD2, BMP1, BPTF, BRCA2, BRIP1, C11orf96, C20orf203, CADPS, CALD1, CALU, CAPRIN2, CAVIN1, CBX5, CCDC186, CCDC85C, CCDC88A, CCND1, CCNE2, CCNL2, CD44, CDC25A, CDC42SE2, CDC50A, CDC6, CDCP1, CDH2, CDK2, CDK6, CENPQ, CENPT, CEP120, CEP57L1, CIRBP, CLIC4, CLINT1, CLSPN, CMTM3, COBLL1, COL10A1, COL12A1, COL18A1, COL1A1, COL1A2, COL4A1, COL4A2, COL5A1, COL6A1, COL7A1, COLGALT1, CORO2B, CPXM2, DCAF15, DDAH1, DDR2, DDX11, DDX3X, DGCR8, DLG1, DNAJB4, DOP1B, DPY19L2, DST, DTX2, E2F7, EHBP1L1, EIF3C, EIF4G1, ENPP1, EPB41L2, EPG5, EPHA2, EPHB1, ERBB2, ERC1, ETV5, EXOSC6, EZR, FANCB, FBN1, FCAR, FGF5, FGFR1, FHOD3, FKBP5, FLNA, FN1, FNDC3A, FNTB, FOXF1, FRMD4A, FSCN1, FTCD, FUS, GALNT6, GJC1, GMPPB, GOLGA2, GOLGA4, GOLGA8A, GPSM2, GRPEL2, GSN, GSX1, GXYLT1, HCRT, HELLS, HGD, HINT1, HIPK1, HIPK2, HMGA2, HNRNPDL, HOOK3, HOXC12, HSPB9, IGFBP5, IKBKB, INCENP, ITGA6, ITGB1, JAM3, JPH4, KIAA1549L, KLF3, KLF5, KLHL5, KMT2A, KMT5A, KNTC1, LARP1, LARP1B, LCAT, LOXL2, LRP12, LRP8, LRRC8C, LRRFIP1, LUC7L3, MACF1, MACROH2A1, MAP1B, MBNL1, MCAM, MCM10, MCM4, MEX3C, MIS18BP1, MLXIP, MMP10, MMP16, MSRB3, MYBBP1A, MYEF2, MYO10, MYO19, NAB2, NAP1L4, NBPF10, NEMP1, NES, NEXN, NF1, NFATC2IP, NIN, NIPAL3, NKTR, NONO, NPAS2, NSD2, NTM, NUP50, NUP62, OSBPL10, OSBPL6, P4HB, PABPC1L, PASK, PBRM1, PCBP2, PCDHGA3, PCDHGC3, PCNT, PDCD1LG2, PDGFC, PDLIM7, PDS5B, PGAP1, PILRB, PIP4K2B, PKD1, PLCXD1, PLEC, PLEKHA2, PLK4, PLXNA2, POLQ, POLR2J2, POLR3G, PPAT, PPIG, PPP2R2A, PPTC7, PRPF18, PSD4, PTPDC1, PTPRF, PTPRG, PVR, PXDN, PXN, PYGO2, QKI, RABGAP1L, RASA2, RASA3, RASA4, RB1, RBM15, RBM5, RIMKLB, RNF182, RNF213, RORA, RSF1, SAMD4B, SEC23A, SEC61A1, SEMA7A, SFT2D3, SGCD, SIRPA, SIX1, SKIC8, SKP2, SLC17A9, SLC29A1, SLC38A1, SLC38A5, SLC6A15, SLC6A9, SLC7A11, SMC5, SMC6, SMCHD1, SON, SOX6, SPATA25, SPG7, SPTBN1, SPTLC2, SRRM2, SRSF7, ST8SIA2, STK26, STX16, SYNJ1, TAF15, TBX1, TCAF1, TENM4, TES, TFE3, TFRC, TGFA, TGM2, THBS1, TMEM259, TNFSF4, TNK2, TNRC6C, TPR, TRA2A, TRHDE, TRIM55, TRIO, TRPV2, TRRAP, TTC3, U2AF1, UBASH3B, UBE2G2, UPF3A, USP31, USP32, USP34, VCAN, VPS37A, WDHD1, WDR1, WDR6, WNT5B, WRAP73, WSB1, WWC1, WWC3, ZBTB7A

Column: oncotarget-10-1360.nxml--Gene_Symbol
Caption: <0.05, FC>1.3 or <-1.3, including the top genes as listed in Tables 3 and **4**  List of top genes differentially regulated after rapamycin treatment in keratinocytes and fibroblasts derived from BCNS individualsGenes up-regulated in BCNS keratinocytes after rapamycin treatmentKLHL24GPNMBATF3GABARAPL1IRS2JMYADCK3BIRC3ZBTB10NCRNA00219Genes down-regulated in BCNS keratinocytes after rapamycin treatmentTHBS1GJB2NAV3ABATSHCBP1CDC25ACXCL14SORL1KRT1CDKN3Genes up-regulated in BCNS fibroblasts after rapamycin treatmentADH1BTXNIPITGB8GLDNDIO2GRIA1FGF9C13orf15SVEP1SLC40A1Genes down-regulated in BCNS fibroblasts after rapamycin treatmentANLNPBKKIF20ADLGAP5CCNB1RRM2NDC80CEP55BIRC5HMMR
Genes (39): ABAT, ADH1B, ANLN, ATF3, BIRC3, BIRC5, CCNB1, CDC25A, CDKN3, CEP55, COQ8A, CXCL14, DIO2, DLGAP5, FGF9, GABARAPL1, GJB2, GLDN, GPNMB, GRIA1, HMMR, IRS2, ITGB8, JMY, KIF20A, KLHL24, KRT1, NAV3, NDC80, PBK, RGCC, RRM2, SHCBP1, SLC40A1, SORL1, SVEP1, THBS1, TXNIP, ZBTB10
